Paper: PMC10235050
Gene lists read by software from the paper's tables and supplementary files (Rummagene). Names were converted to human gene symbols, whatever the organism studied; row order is not kept.

Column: 41392_2023_1428_MOESM1_ESM.docx-1-Primer_name
Caption: enzymes were infected with lentiviruses harboring the single guide RNA (sgRNA) library (Supplementary Table **S1**)  Supplementary Data
Genes (86): MAP2K6, MAPK14, RPL10, RPL10A, RPL10L, RPL11, RPL12, RPL13, RPL13A, RPL14, RPL15, RPL17, RPL18, RPL18A, RPL19, RPL21, RPL22, RPL22L1, RPL23, RPL24, RPL26, RPL26L1, RPL27, RPL27A, RPL28, RPL29, RPL3, RPL30, RPL31, RPL32, RPL34, RPL35, RPL35A, RPL36, RPL36A, RPL36AL, RPL37, RPL37A, RPL38, RPL39, RPL39L, RPL3L, RPL4, RPL41, RPL5, RPL6, RPL7, RPL7A, RPL8, RPL9, RPLP0, RPLP1, RPLP2, RPS10, RPS11, RPS12, RPS13, RPS14, RPS15A, RPS16, RPS17, RPS18, RPS19, RPS2, RPS20, RPS21, RPS23, RPS24, RPS25, RPS26, RPS27, RPS27A, RPS27L, RPS28, RPS29, RPS3, RPS3A, RPS4X, RPS4Y1, RPS4Y2, RPS5, RPS6, RPS7, RPS8, RPS9, RPSA
